Gene lists read by software from the paper's tables and supplementary files (Rummagene). Names were converted to human gene symbols, whatever the organism studied; row order is not kept.

Genes (8): LDB1, ZMYM3, CREBBP, SMARCA4, EYA4, BCOR, KDM4C, TRRAP
Column: CN-16-1045.nxml--Unnamed_1
Caption: **3**  Most prevalent, recurrently mutated chromatin modifiers in medulloblastomaSHHKMT2D (MLL2)2.6SMARCA41.91.2H3K27me2 H3K27me3KDM4CBCORLDB1CREBBP1.0TRRAPZMYM3EYA4

Paper: PMC6120114
